Gene lists read by software from the paper's tables and supplementary files (Rummagene). Names were converted to human gene symbols, whatever the organism studied; row order is not kept.

Genes (71): OGDH, PHF6, TENM3, GPX1, PCDH18, TLL2, BCL6, CNOT4, ITGB3, HSD3B1, SLC22A16, SUCLG1, FZD1, BAZ2B, CDA, XIAP, DHX35, LRTM3, MTHFR, RSPO2, ELAC2, UMPS, PPM1D, APOBEC3B, FN1, RANBP2, P4HB, IL6ST, COPS2, GLB1L3, H2AC16, KEL, IGF1, AHNAK, DNMT3B, H3C7, XRCC2, ASH1L, HMCN1, ECT2L, TENT5C, PRRX1, RHOT1, ACTG1, CYP1B1, NRG1, ZFP36L2, C8orf34, LRRC7, MAPK3, SEC31A, SGCZ, HCN1, WDTC1, TAL1, SPRR3, TTF1, EPHA4, PTPRB, NFE2L3, FCRL4, PLCG1, SMC1A, ETS1, CSNK1A1, CHD9, NCAM2, LCP1, ABCA13, BRSK1, TPR
Column: CAM4-13-e6834-s001.xlsx-Sheet1-ABL1

Genes (72): SGK1, ETV1, MLLT3, ASMTL, CHFR, H2AC17, BBC3, NKX3-1, PPP1R17, SLC67A1, SEMA3A, RASA1, XPC, DOCK2, TUBA3C, CPS1, SUCLG2, CACNA1E, LEF1, IGF2, RSPO3, PCSK6, ITK, OMD, CDH11, PIK3C2A, ABCB1, RIT1, AKAP9, TBL1XR1, CYP2A13, HSP90AA1, MCC, FNDC4, HDAC4, GLI1, CSNK1G3, ELF1, MTRR, TLR4, PLCG2, PABPC1, ARAP3, ZMAT3, IMPG1, H3C8, EPHA7, PTPRK, UPF3B, BRINP3, NSD2, NCF2, ZFPM2, BCL9, PRX, SPSB4, CNTN1, CCNA1, FGF10, DHX9, HNF1B, EED, NRP2, G3BP1, TRAF2, ACTG2, KIF5B, LRRK2, BRWD1, GRB7, TERT, SMC1B
Column: CAM4-13-e6834-s001.xlsx-Sheet1-ACVR1B

Genes (69): NSD3, FOXA2, MMP11, LGALS8, TLX3, TRAF7, CADM2, PIK3C2B, EPHB2, CYP2C8, ACVR2A, RNASEL, CNTN5, LYN, CCNB3, OPCML, TET1, IGF2R, TBX15, PTPRO, SEMA3E, ARFGEF1, HNRNPDL, USH2A, CDH18, SPTA1, SULT1A1, NCF4, CHI3L1, PABPC3, RUNX1T1, HDAC9, SNCAIP, ITSN1, BBS9, RASGRP1, PLK1, H3C10, XRCC1, EEF1A1, SH2B3, NRXN1, ETV5, CTLA4, KLF4, GLI2, SLC22A2, ELF3, PCSK7, ING1, MCM3, HSP90AB1, TUBB3, ALB, GSK3B, NLRC3, PSG2, ASPM, FGF12, G3BP2, FAP, BTLA, DIAPH1, DOCK7, BCORL1, PPP6C, ABCC1, MUC5B, ZIC3
Column: CAM4-13-e6834-s001.xlsx-Sheet1-AKT1

Genes (71): ARFGEF2, DIS3L2, CYP2D6, PTPRS, BCAS1, BUB1, SEMA6A, XRCC3, ELMO1, DPYD, FOXO1, SNTG1, SUZ12, HOXA11, MDC1, WIPF1, CNTNAP1, EPHB4, PRDM16, MMP2, NOD1, LZTS1, USP6, PAG1, ROBO1, TFDP1, PDCD11, CRLF2, PSIP1, EGFL7, NCK1, TUSC3, CDH23, GLI3, ACVRL1, CCT3, IGLL5, HSPA8, SH2D1A, INHBA, ABCC11, PLXNA1, HECW1, ASTN1, PIK3C2G, GAB2, H3C11, CALR, SRD5A2, ZNF217, RUNX2, RBL1, NTM, TBX22, MYH11, CHN1, OR11G2, BCR, AMOT, FGF14, TRIM24, LIFR, FASLG, GSTM5, CTNNA2, TMEM132D, SLC22A3, JARID2, KLHL6, H2BC5, ETV6
Column: CAM4-13-e6834-s001.xlsx-Sheet1-AKT2

Genes (71): WNK1, ARHGAP29, IKZF2, KNSTRN, REL, RXRA, SERPINA7, FGF23, PTPRT, EPOR, ELOC, CNTNAP5, H4C9, EWSR1, MYH14, KALRN, SNX29, KLK1, USP8, FAT3, TNFSF11, PIK3C3, DLC1, SH3PXD2A, ROBO2, FOXO3, OR2T4, SVEP1, ELN, EGR3, BIRC3, GMPS, CAMTA1, CIITA, PREX2, TFDP2, PAK1, TRIM58, ADAM29, CYP3A4, NUMA1, MECOM, GABRA6, NCOA3, CTNND1, ASXL2, GSTP1, TXNIP, BCL10, ZNF384, CCT5, HEY1, PLXNB2, ANGPT1, PDE4DIP, CRNKL1, MN1, ADGRL2, ABCC2, HOXA13, HSPD1, INPP4A, MACF1, SRGAP1, DRGX, H2BC11, NOS3, CDK13, SLC34A2, PSMB1, YAP1
Column: CAM4-13-e6834-s001.xlsx-Sheet1-AKT3

Genes (71): BCL11A, H3-4, KRTAP5-5, ARHGAP35, PDGFB, CUX1, NCOA4, MYH9, MAD1L1, PAK3, CRTC1, PSMB5, SHH, ADAMTS5, GATA1, HSPH1, PTPRU, COL1A1, ZNF521, RELN, VEZF1, RYR1, PIM1, FAT4, GNA13, TCF12, KAT6A, LPP, ROBO3, WNT5A, DTX1, SLCO1B3, ATIC, OR4A15, PRF1, MEF2C, PNRC1, FGF6, INPPL1, CCT6B, SRGAP3, EZR, BMPR2, CLDN18, TRIO, SOD2, ANK3, NUTM1, SETBP1, EPPK1, CYP3A5, DMD, EIF2AK3, HOXA3, ABCG2, TFE3, TNN, H1-2, GUSB, FOXQ1, CASP1, YY1AP1, CHD1, IKZF3, EME2, MNDA, SYNCRIP, TYMS, NOTCH4, H2BC12, NUP107
Column: CAM4-13-e6834-s001.xlsx-Sheet1-ALK

Genes (71): PASK, KAT6B, MNX1, COL2A1, COL26A1, TGFBR1, CASQ2, PTGS1, IL10, HLA-A, RYR2, ANKRD11, AGO3, FLG, RAB35, MYO3A, H3-3A, ARID4B, DCC, OR4C6, LRP2, CXCR4, BCL11B, TRPC5, F8, DNAH6, NQO1, RFC1, SETDB1, MAGI2, WSCD2, MGA, SLIT1, ABL2, FRMPD4, L3MBTL1, BNC2, TCF3, SYNE1, CLP1, H1-3, PKD1L2, SI, CD22, ZNF638, C1QA, TP53BP1, VIM, FCGR1A, SOS1, SRSF2, ROCK1, DUSP22, CILK1, CHD1L, HOXA9, TYR, NCOR2, PRKAA1, GNG2, POLQ, CSF1, NUP210, INSR, ZBTB16, ATP11B, ADCY1, PDILT, H2BC17, GATA2, EPS15
Column: CAM4-13-e6834-s001.xlsx-Sheet1-APC

Genes (71): NUP93, GFRAL, SBDS, H3C2, MAML2, H1-4, EIF3A, COL5A1, BPTF, OR5L2, ICOSLG, RGS3, C1S, WWOX, CHD4, MYOD1, IRF4, DNAJB1, CYBA, TAF1, UBE2D2, ANKRD30A, SLIT2, ZC3H11A, PKHD1, AFF1, NCSTN, MSH4, HLA-B, RAC2, PTGS2, ZNF750, HOXC13, KCNJ5, PER1, IL1RAPL1, GPC3, CLSPN, PRKCB, SRSF7, FLI1, TP63, LRP4, ARID5B, SIN3A, FUS, RPGR, NR1I2, POM121, SF1, TCF4, FAM131B, ERBIN, DYSF, CD33, MIB1, CBLB, ACACA, TRRAP, THBS2, VTCN1, LAMA2, EML4, CSF3R, BCL2A1, H3-3B, SOX10, FCGR2A, PAX3, ATP12A, DDX3X
Column: CAM4-13-e6834-s001.xlsx-Sheet1-AR

Genes (71): FAM135B, PAX7, RAD21, DDX5, RPS6KB1, NAP1L1, PGR, KCNQ2, TSHZ2, TJP1, PTPN13, WWP1, ANKRD30B, LATS1, GIGYF1, C3orf70, HLA-C, ERCC2, ZNF804B, ATP1A1, WASF3, PRKCI, EIF4A2, FCGR2B, CBR1, PLAG1, UBR5, ACIN1, FLNC, IL21R, ARNT, TCL1A, BCL2L11, SF3A1, ID3, ZFHX3, SOX17, CHD6, DNM2, LRP5, CLTC, RHEB, NR2F2, MAML3, AFF2, CD5L, BRD2, NUP98, HOXD11, STAG1, SLC16A1, ADGRA2, COL5A2, POM121L12, SMARCD1, MSN, OR6F1, H2AC6, SCUBE2, FXR1, H3C3, MIOS, IRF6, EPC1, TAF15, E2F3, TP73, H3-5, CSMD1, CYP19A1, NDUFA13
Column: CAM4-13-e6834-s001.xlsx-Sheet1-ARAF

Genes (69): POU2AF1, HOXD13, NR4A2, OBSCN, CHD8, UGT1A1, TPM3, MAP3K13, ZFP36L1, KDM2B, PHF1, RHOH, EIF4G3, LRP6, PRKDC, ASCL4, GKN2, CYP1A1, TLE1, LSMEM1, NAV3, SMARCE1, FMN2, NFATC4, HLF, AFF3, FCGR3A, IL6, GPS2, ATP2B3, SLC1A2, APEX1, WWP2, CD74, BCL3, TEC, DNMT1, MSR1, FYN, EPHA1, PC, TAF1L, RAD54B, HCLS1, CNOT3, MRTFA, ESR2, BRD3, LATS2, SFPQ, RPS6KB2, CSMD3, CBR3, ACTB, IRS1, STAT1, H2AC11, TSHZ3, P2RY8, PTPN2, WDR90, SPEN, EBF1, H3C4, DEK, SDC4, COL5A3, IFITM3, PLCB1
Column: CAM4-13-e6834-s001.xlsx-Sheet1-ARID1A

Genes (177): MPL, NFE2L2, SDHA, TAL1, NBN, TSC1, RAD50, KDR, PIK3CG, USP6, PRKDC, CPS1, AKT2, PDCD1, SERPINB4, FGF19, POU2AF1, FGF4, CYLD, PIK3R2, PDGFRB, BRAF, STK11, FANCD2, NSD1, MYOD1, CCT5, VEGFA, RNF43, MYC, AURKB, NPM1, FGFR4, SPEN, HNF1A, CCND1, PTCH1, PMS2, KMT2C, ERCC3, ALK, SETD2, GFRAL, SMAD3, PRF1, CDH23, ROBO2, NDUFA13, SOS1, NCOA3, MLH3, MDM4, NOS3, BRCA1, IKBKE, AURKA, NOTCH4, EPAS1, PIK3R1, PIK3CA, EZH2, MST1R, TSC2, PDGFRA, XRCC2, JAK3, RAD54L, CEBPA, RAF1, BCOR, PRKAR1A, KAT6A, TP53, PDGFB, SMARCB1, FBXW7, CBL, PRDM16, SMARCA4, AXL, IRS2, ARID1A, BRCA2, FANCE, ARID5B, ZFHX3, FAT1, PALB2, CCNE1, AXIN1, GRM3, DOT1L, MDM2, SF3B1, RICTOR, EP300, ATM, FGF12, EPHA2, POLD1, H3-4, ERCC4, FSHR, FLT3, FOXP1, MSH2, OPCML, TSHR, H1-4, ROBO3, ERCC5, BRD4, PRDM1, MSR1, POLE, TBX3, ROS1, TCF3, CDKN2A, NOTCH1, EPHA5, AKT1, TET1, FLT1, BRD2, MYCN, TCF7L2, RB1, EXT1, MYH14, FGF3, NUMA1, CD274, NCOR1, KIF5B, FGFR2, B2M, MEF2B, POT1, FANCM, RET, LRP1B, KMT2A, ABL1, NKX2-1, MED12, MSH6, EGFR, HOXB13, MAP3K1, IDH1, RINT1, PTPRD, CDH1, AR, DDR2, DAXX, EPCAM, PKHD1, BRD3, ARAF, FAT2, PRKAA1, ARID2, FGFR1, FOXA1, TNFAIP3, PDCD1LG2, TP73, RAB35, NOTCH2, HDAC4, KRAS, ELAC2, STAG2, ACIN1, KDM6A
Column: CAM4-13-e6834-s004.xlsx-Sheet1-Gene

Paper: PMC10807557
